Paper: PMC12229151
Gene lists read by software from the paper's tables and supplementary files (Rummagene). Names were converted to human gene symbols, whatever the organism studied; row order is not kept.

Column: peerj-13-19613-s007.docx-0-Target
Genes (25): PLPP3 CEBPD CELA3A VWF TMPRSS5 SNAI1 IFI27 SLC38A4 PLLP ATF3 PGC EGR3 CDH1 GKN2 ACTN1 LAMC1 C1S FOSB TP53 CCN1 COL4A1 DUSP1 ZEB1 NR4A1 CEBPB

Column: peerj-13-19613-s011.xlsx-Sheet1-Symbol
Genes (32): CDH1 HSD17B8 FOSB NPY EGR3 KBTBD11 TP53 TMPRSS5 CELA2A GKN1 TFF2 CELA3A IFI27 PLLP DAB1 PLA2G1B CDSN ATF3 GKN2 MAP7D2 PGC ORM1 CEL CTRC LENG8 PNLIPRP1 ANGPTL6 SFTPB SLC38A4 NR4A1 SLC5A5 PRSS1

Column: peerj-13-19613-s011.xlsx-Sheet1-Ensembl_Gene_ID
Genes (28): TP53 NR4A1 ORM1 CTRC CELA3A ATF3 PRSS1 ANGPTL6 NPY CEL MAP7D2 CDH1 TFF2 KBTBD11 PNLIPRP1 CELA2A GKN2 SLC5A5 DAB1 PLA2G1B SLC38A4 GKN1 FOSB SFTPB EGR3 TMPRSS5 PGC PLLP

Column: peerj-13-19613-s012.docx-0-Gene; peerj-13-19613-s015.docx-0-Gene
Genes (15): COL4A1 TP53 PLPP3 CEBPB CDH1 ZEB1 LAMC1 VWF ACTN1 CEBPD CCN1 C1S SNAI1 TWIST1 DUSP1

Column: peerj-13-19613-s013.docx-0-Gene; peerj-13-19613-s014.docx-0-Gene
Genes (15): PNLIPRP1 SLC38A4 ATF3 TMPRSS5 TP53 GKN2 SFTPB FOSB NR4A1 IFI27 EGR3 CDH1 PLLP CELA3A PGC
